Paper: PMC8253117
Source: Rummagene, which extracts columns of genes from supplementary tables. Genes are given as human symbols even where the study used another organism, and not in the table's order.

Column: peerj-09-11679-s001.docx-2-Gene_Symbol
Caption: Supplementary File.Supplementary File for publication  Click here for additional data file
Genes (20): ARHGEF37, CCL25, IFNAR2, IL10RB, IL17RD, IL18R1, IL1RN, IL6, IL6ST, IL7R, INHBB, NFKB1, RELT, SOS2, STAT3, TGFB3, TGFBR2, TNFRSF21, TNFSF15, VAV2
